Gene lists read by software from the paper's tables and supplementary files (Rummagene). Names were converted to human gene symbols, whatever the organism studied; row order is not kept.

Genes (12): FBP1, DDAH1, SOD2, ACTG1, NECAP1, APOA1, MSLN, GAPDH, CRYAB, GSTA2, ACTB, GSTA1
Column: sciadv.abp9929.nxml--Unnamed_1
Caption: mass with the subsequent fragmentation data, we confidently identified 20 proteoforms of >20 kDa (**Table 1**)  Proteoforms identified by on-tissue MS/MS.PFR, proteoform record number; N/A, not available; ATPase, adenosine triphosphataseCRYABSOD2M4A4AGSTA1GSTA2VATE1APOA1NECAP1DDAH1MDHMGAPDHFBP1ACTBACTG1ENOAVIMEALBUMSLN

Paper: PMC9365283
